Paper: PMC3586261
Source: Rummagene, which extracts columns of genes from supplementary tables. Genes are given as human symbols even where the study used another organism, and not in the table's order.

Column: v1.xml-Table_IA-Symbol
Genes (49): AGA ANKRD36B ANP32E APBB3 ARL4C ATXN1 BAG1 BARD1 BHLHE41 BRD10 CCNL1 CCNL2 CSAD CUL5 EGR1 FOSB HBA2 HCFC1R1 HSPA4 ID2 ID3 IDI1 INSIG1 IRS1 KLF7 LAMP3 MARCHF6 MGA MT-ND3 NCDN NDUFS1 OGA PLPP3 PRPS2 RAP2B RARS2 RPS4Y1 SAT1 SLC26A2 SLC35G1 SLC6A6 SQLE STARD4 STYXL1 TARBP1 THRAP3 TREX1 VEGFA WSB1

Column: v1.xml-Table_IIA-Gene_name
Genes (22): ACVR2B CDC25C CDC45 CDKN2B DOCK1 FGF11 GNA12 GNAS HSPA1A ID2 ID3 IGF1R NECTIN3 POLD1 POLE2 POLI PPP3R1 PRKCA PTPRF SKP2 SRC WNT3

Column: v1.xml-Table_IIB-Symbol
Genes (9): ATF6B CCN1 CCN2 DDIT4 FOS JUN MDM4 NUP62 THBS1
